Paper: PMC11730155
Source: Rummagene, which extracts columns of genes from supplementary tables. Genes are given as human symbols even where the study used another organism, and not in the table's order.

Column: 12951_2024_3088_MOESM1_ESM.pdf-1-1433B
Genes (13): ANXA5 ACTB HLA-A ACTN1 ANXA2 NT5E ANXA4 ACLY ADAM9 ANXA11 ALDOA ANXA1 AGRN

Column: 12951_2024_3088_MOESM1_ESM.pdf-1-ANXA6
Genes (11): AP2A1 ANXA7 APOA1 APOB ARL8B BASP1 CAP1 APOE CAND1 ARF3 CD44

Column: 12951_2024_3088_MOESM1_ESM.pdf-1-CTND1
Genes (11): EEF2 FBN1 DDR2 DPP4 EDIL3 EPHA2 EIF3A EHD2 EEF1A1 FN1 FLNA

Column: 12951_2024_3088_MOESM1_ESM.pdf-1-KPYM
Genes (15): MPZL1 MMP2 MYH9 MYO1C MAP1B LAMP1 LAMP2 KRT85 LRP10 MFGE8 LDHA MFSD1 KRT86 MVP MYADM

Column: 12951_2024_3088_MOESM1_ESM.pdf-1-MYOF
Genes (11): NRP1 PRDX1 PGK1 PDCD6IP SERPINE1 PDIA3 NPM1 PLOD2 PLIN3 NID2 NPC1

Column: 12951_2024_3088_MOESM1_ESM.pdf-1-PRDX6
Genes (12): RAB14 RAB1A RPL14 RAN RAB7A PTTG1 RAB5C RAP1B RALA PTK7 RAB2A PXDN

Column: 12951_2024_3088_MOESM1_ESM.pdf-1-SERPH
Genes (10): TIMP1 TNPO1 STX7 STX12 TFRC STX8 TLN1 TGM2 STOM THY1

Column: 12951_2024_3088_MOESM1_ESM.pdf-1-TPIS
Genes (8): UBA1 VAT1 THBS2 ZYX TSG101 WDFY1 VCL TTYH3

Column: 12951_2024_3088_MOESM8_ESM.docx-0-Gene
Genes (6): LITAF MMP9 PRLR PARP1 STAT1 AXL
